Source: Rummagene, which extracts columns of genes from supplementary tables. Genes are given as human symbols even where the study used another organism, and not in the table's order.

Genes (14): APOBEC3G CCR5 CD4 TLR5 TRIM5 TLR1 APOBEC3H PTPRC CAMP ZC3HAV1 ANG TRIM22 TLR4 EIF2AK2
Column: v1.xml-Table_2-Unnamed_1

Genes (11): EIF2AK2 TLR5 PTPRC TLR4 ZC3HAV1 CD4 TRIM22 TRIM5 CAMP ANG APOBEC3G
Column: v1.xml-Table_3-Gene

Genes (5): CCR5 CAMP CD4 APOBEC3H PTPRC
Column: v1.xml-Table_4-Unnamed_0

Paper: PMC2922484
